Gene lists read by software from the paper's tables and supplementary files (Rummagene). Names were converted to human gene symbols, whatever the organism studied; row order is not kept.

Genes (9): AQP3, AQP2, AQP8, AQP11, AQP7, AQP1, AQP6, AQP5, AQP4
Column: fphar-07-00023.nxml--Name
Caption: There are **1**  Renal aquaporinsAQP1AQP2AQP3AQP4AQP5AQP6AQP7AQP8AQP11

Paper: PMC4749865
